Paper: PMC9582143
Source: Rummagene, which extracts columns of genes from supplementary tables. Genes are given as human symbols even where the study used another organism, and not in the table's order.

Column: Table1.XLSX-DA-_vs_AW_Dominant_Data-Gene_Abbreviation; Table1.XLSX-DA-_vs_AW_Recessive_Data-Gene_Abbreviation
Caption: Click here for additional data file
Genes (9): CTNNA3 EPHX1 GSTM1 GSTM3 GSTP1 GSTT1 NAT1 NAT2 SOD1

Column: fgene-13-944197.nxml--Gene
Caption: All genes with significant markers identified by multiple studies (**Table 2**)  Descriptions of genes that were included in the meta-analysis because two to three manuscripts reported markers within those genes with significant diisocyanate-asthma (DA) associations. Genetic markers that were significant only in combination with one or more other markers as a haplotype are not listed here. The genes in this table were reported to be associated with DA when genetics of workers with DA were compared to asymptomatic workers (AW) or unexposed healthy normal individuals (NC) as controlsGSTM1GSTP1HLA-BHLA-CHLA-DPB1HLA-DQA1HLA-DQB1HLA-DRB1NAT1NAT2TNF-α
Genes (10): GSTM1 GSTP1 HLA-B HLA-C HLA-DPB1 HLA-DQA1 HLA-DQB1 HLA-DRB1 NAT1 NAT2
